Paper: PMC5940788
Gene lists read by software from the paper's tables and supplementary files (Rummagene). Names were converted to human gene symbols, whatever the organism studied; row order is not kept.

Column: 41467_2018_4086_MOESM6_ESM.xlsx-Supplementary_data_D3-Gene
Caption: tissue and fibroblast, but not in non-sun exposed skin tissue from the GTEx consortium project**3**  Supplementary Data 3
Genes (11): ZNF276, CDK10, DRC4, ASIP, DBNDD1, VPS9D1, SPATA33, CNTN2, DEF8, SPIRE2, CHMP1A
